Gene lists read by software from the paper's tables and supplementary files (Rummagene). Names were converted to human gene symbols, whatever the organism studied; row order is not kept.

Genes (188): ADCY1, ADCY2, ADCY3, ADCY4, ADCY5, ADCY6, ADCY7, ADCY8, ADCY9, AKT1, AKT2, AKT3, ARRB1, ARRB2, BCAR1, BRAF, CCL1, CCL11, CCL13, CCL14, CCL15, CCL16, CCL17, CCL18, CCL19, CCL2, CCL20, CCL21, CCL22, CCL23, CCL24, CCL25, CCL26, CCL27, CCL28, CCL3, CCL3L1, CCL3L3, CCL4, CCL4L2, CCL5, CCL7, CCL8, CCR1, CCR10, CCR2, CCR3, CCR4, CCR5, CCR6, CCR7, CCR8, CCR9, CDC42, CHUK, CRK, CRKL, CSK, CX3CL1, CX3CR1, CXCL1, CXCL10, CXCL11, CXCL12, CXCL13, CXCL14, CXCL16, CXCL2, CXCL3, CXCL5, CXCL6, CXCL8, CXCL9, CXCR1, CXCR2, CXCR3, CXCR4, CXCR5, CXCR6, DOCK2, ELMO1, FGR, FOXO3, GNAI1, GNAI2, GNAI3, GNB1, GNB2, GNB3, GNB4, GNB5, GNG10, GNG11, GNG12, GNG13, GNG2, GNG3, GNG4, GNG5, GNG7, GNG8, GNGT1, GNGT2, GRB2, GRK1, GRK2, GRK3, GRK4, GRK5, GRK6, GRK7, GSK3A, GSK3B, HCK, HRAS, IKBKB, IKBKG, ITK, JAK2, JAK3, KRAS, LYN, MAP2K1, MAPK1, MAPK3, NCF1, NFKB1, NFKBIA, NFKBIB, NRAS, PAK1, PARD3, PF4, PF4V1, PIK3CA, PIK3CB, PIK3CD, PIK3CG, PIK3R1, PIK3R2, PIK3R3, PIK3R5, PLCB1, PLCB2, PLCB3, PLCB4, PPBP, PREX1, PRKACA, PRKACB, PRKACG, PRKCB, PRKCD, PRKCZ, PRKX, PTK2, PTK2B, PXN, RAC1, RAC2, RAF1, RAP1A, RAP1B, RASGRP2, RELA, RHOA, ROCK1, ROCK2, SHC1, SHC2, SHC3, SHC4, SOS1, SOS2, STAT1, STAT2, STAT3, STAT5B, TIAM1, TIAM2, VAV1, VAV2, VAV3, WAS, WASL, XCL1, XCL2, XCR1
Column: mmc1.xlsx-Sheet1-Gene

Paper: PMC12719059
